Paper: PMC11884118
Gene lists read by software from the paper's tables and supplementary files (Rummagene). Names were converted to human gene symbols, whatever the organism studied; row order is not kept.

Column: 12967_2025_6236_MOESM2_ESM.xlsx-Supplementary_Table_S4-Supplementary_Table_S4_The_differentially_expressed_genes_of_each_malignant_EPC_subgroup_are_displayed
Genes (746): ABCA5, ABHD2, ACADM, ACADSB, ACSL4, ACTG1, ADH1C, ADIRF, AGR2, AGR3, AKAP9, ALDOA, ALOX5, ALOX5AP, ANKS4B, ANP32B, ANXA1, ANXA13, ANXA2, ANXA4, AP1S2, APOBEC1, APP, AQP3, AQP5, AREG, ARHGEF2, ARID4B, ARL14, ARL5A, ARL6IP1, ARLN, ARPC5, ASCL2, ASRGL1, ATAD1, ATAD2, ATF3, ATP1A1, ATP1B1, ATP2A3, ATP2C1, ATP5F1A, ATP5MC1, ATP5MG, ATP6V0B, ATP6V0E2, ATP6V1G1, ATRX, AURKA, AVIL, AZGP1, B2M, B3GNT5, B3GNT7, BAG1, BAG3, BBX, BCAS1, BCLAF1, BIK, BIRC5, BMX, BRK1, BST2, BTG1, BTG2, BUB3, C12orf57, C19orf33, C1orf122, CACYBP, CALHM3, CALM2, CAMK2D, CAPZA2, CCDC14, CCL20, CCNA2, CCNB1, CCNB2, CCNI, CCT5, CD24, CD55, CD59, CD63, CD74, CDA, CDC20, CDH17, CDK1, CDK4, CDKAL1, CDKN1A, CDKN2A, CDKN2D, CDKN3, CDT1, CEACAM1, CEACAM5, CEACAM6, CENPA, CENPF, CENPM, CENPN, CENPU, CENPW, CERS6, CES2, CHD6, CHMP3, CHN2, CHPT1, CIRBP, CKB, CKLF, CKS1B, CKS2, CLCA1, CLDN3, CLDN4, CLIC3, CLIC5, CMIP, CMTM6, CMTM8, CNN3, COL16A1, COL27A1, COL6A1, COL9A3, COPRS, COX6C, COXFA4L2, COXFA4L3, CPE, CREB3L1, CRIP1, CRYM, CSK, CSTB, CTHRC1, CTSB, CTSC, CTSD, CTSE, CUTA, CXADR, CXCL2, CXCL3, CXCL8, CXXC1, CXXC5, CYP3A5, CYTH2, DCTPP1, DDAH2, DDX39A, DDX5, DECR1, DEFB1, DEK, DHFR, DHRS7, DNAJA1, DNAJB1, DNAJC9, DNMT1, DPEP1, DPYSL3, DTYMK, DUOX2, DUSP1, DUSP10, DUSP4, DUT, DYNC1I2, DYNC1LI2, DYNC2I2, DYNLT1, DYNLT3, EAPP, ECM1, EDN1, EFHC1, EGR1, EHF, EIF1B, EIF4A2, EIF4EBP1, EIF5, EIF5A, ELAPOR1, ELF3, EMP1, ENC1, EPS8L1, ERO1A, ESPL1, ESPN, ETS2, EXOC7, F11R, F3, FABP1, FABP2, FABP5, FAM110A, FAM3D, FAM89B, FAP, FBXO32, FCGBP, FDX1, FEM1B, FEN1, FGGY, FKBP1A, FKBP1B, FOS, FOSB, FOXA3, FRAT2, FRZB, FTH1, FURIN, FXYD3, FYB1, GABARAPL2, GADD45B, GCC2, GCNT3, GCSH, GDF15, GFUS, GGCT, GINS2, GLUL, GMCL1, GMDS, GMNN, GNAI2, GNG13, GPRC5A, GPRC5C, GRK5, GSN, GSTA4, GTF2I, GUCA2A, H1-0, H1-2, H2AC25, H2AC6, H2AZ1, H2AZ2, H2BC21, H3-3A, H3-3B, H4C3, HCCS, HDAC1, HDAC2, HECTD1, HELLS, HEPACAM2, HES1, HES6, HEXA, HIGD1A, HLA-A, HLA-B, HLA-C, HLA-DRA, HMCES, HMGB1, HMGB2, HMGB3, HMGN1, HMGN2, HMGN3, HMMR, HNRNPA0, HNRNPA2B1, HNRNPA3, HOXA10, HOXA3, HOXB9, HPCAL1, HSP90AA1, HSP90AB1, HSPA1A, HSPA1B, HSPA8, HSPD1, HSPE1, HSPH1, HTR3E, ID1, ID2, ID3, IER2, IER3, IFI27, IFI6, IFT27, IGFBP2, IGFBP3, IL13RA1, IL17RB, IL23A, IL32, IMP4, IP6K2, IRAG2, ISG15, ISG20, ITGB1, ITGB4, ITGB8, ITLN1, ITM2C, ITPR2, ITPRID1, IVNS1ABP, JAK1, JUN, JUNB, JUP, KDELR2, KIDINS220, KIF20B, KIF21A, KLF4, KLF6, KLK1, KLK10, KLK11, KLK12, KLK6, KLK7, KMT2E, KPNA2, KRT17, KRT19, KRT20, KRT23, KRT8, KTN1, LAMB3, LAMC2, LBR, LCN2, LDHA, LDHB, LEFTY1, LEPROT, LGALS1, LGALS3, LGALS4, LIMD2, LIPG, LMNA, LMO4, LMO7, LPIN1, LRRC26, LRRC61, LSM1, LSM3, LSM4, LSM5, LUC7L3, LY6E, LYPLA1, LYZ, MACROH2A1, MAD2L1, MAD2L2, MAGED2, MALL, MAN1A1, MAP1LC3B, MAP7, MARCKS, MARCKSL1, MCL1, MCM3, MCM4, MCM5, MCM7, MCRIP1, MDK, MEAF6, MEGF9, METTL9, MEX3A, MFSD2A, MGLL, MIEN1, MIMS2, MKI67, MKRN1, MLLT11, MLPH, MMP7, MRPL51, MSI2, MSLN, MT-ND5, MTSS1, MTX2, MUC1, MUC13, MUC5AC, MUC5B, MX1, MYADM, MYBL2, MYC, MYL6B, MYO10, MYO1B, MYO6, MZT1, N4BP2L2, NASP, NCK2, NCOA7, NDRG1, NDUFA5, NDUFB9, NEDD9, NFKBIA, NHERF2, NICOL1, NIPSNAP2, NME1, NMU, NPDC1, NPW, NREP, NSD3, NT5C3A, NUCKS1, NUDT14, NUPR1, NUSAP1, NXPH4, OAZ2, OCIAD2, ODC1, OLFM4, ORAI2, ORMDL1, OVOL3, PA2G4, PABPN1, PAFAH1B3, PAICS, PAIP1, PAM, PAPSS2, PBX1, PBXIP1, PCLAF, PCNA, PCSK1, PDAP1, PDIA4, PDZK1IP1, PEBP1, PHF14, PHF20L1, PHGR1, PHIP, PHLDA1, PHLDA2, PI3, PIGR, PIK3R4, PLAAT4, PLAC8, PLAUR, PLEKHB1, PLK1, PLXNB2, PMEPA1, PNISR, PNPLA8, PNRC1, POLD2, POLR2J3, POLR2K, POU2AF2, POU2F3, PPDPF, PPP1R15A, PPP2R5C, PPP3CA, PRAP1, PRC1, PRDX2, PROX1, PRSS2, PRSS22, PRSS3, PRSS8, PRXL2A, PSAP, PSMA4, PSMA7, PSTPIP2, PTGES3, PTGS1, PTMA, PTMS, PTPN18, PTPN6, PTPRJ, PTPRN2, PTTG1, QSOX1, RAB11FIP1, RAB14, RAB4A, RABGAP1L, RAC2, RAD21, RAMP1, RAN, RANBP1, RAP1GAP, RAP2B, RASSF6, RB1CC1, RBM38, RBM6, RBP1, RBP4, RCN2, REEP5, REG1A, REG4, REP15, REPIN1, RFK, RGS13, RHBDD2, RHOB, RHOBTB3, RHOC, RICTOR, RNASEH2A, RND1, RNF24, RNF5, RPA3, RPAIN, RPL36A, RPL7L1, RRM2, RSRP1, RTL8A, RTN4, S100A11, S100A13, S100A14, S100A16, S100A2, S100A4, S100A6, S100P, SAMHD1, SARAF, SAT1, SCD, SCNN1A, SCOC, SCP2, SDCBP2, SEC11C, SEC61B, SELENOM, SELENOW, SERPINA1, SERPINB5, SF3B5, SH2D6, SH3BGRL, SH3BGRL3, SIGIRR, SIVA1, SKAP2, SKP1, SLC12A2, SLC16A3, SLC26A3, SLC29A1, SLC2A1, SLC40A1, SLC44A1, SLC6A8, SLCO3A1, SLPI, SMAD2, SMC4, SMIM10L1, SMIM14, SMIM31, SMTN, SMYD3, SNRNP27, SNRPB, SNRPD1, SNRPF, SNRPG, SNX9, SOCS3, SOD3, SOX4, SOX9, SPATS2L, SPDEF, SPIB, SPINK4, SPINT2, SPTLC2, SPTSSB, SRP14, SRP19, SRP9, SRSF3, SRSF6, SSR2, ST6GALNAC1, STARD10, STK38, STMN1, STMP1, STRAP, SUCNR1, SUDS3, SUMO2, SUPT4H1, TACSTD2, TAF7, TAS1R3, TAX1BP1, TBC1D2B, TBCB, TCEA1, TENT5A, TERF1, TERF2IP, TESC, TFDP1, TFF1, TFF2, TFF3, TGFBI, TIMP1, TK1, TLE4, TM2D3, TM4SF1, TM4SF4, TMBIM1, TMCO1, TMEM106C, TMEM176A, TMEM176B, TMEM45B, TMEM59, TMEM74B, TMSB4X, TMX4, TNFRSF11B, TOP2A, TOR3A, TP53I3, TPD52, TPD52L1, TPM1, TPX2, TRIB1, TRIB3, TRIM29, TRIM31, TROAP, TRPM5, TSG101, TSPAN1, TSPAN12, TSPAN13, TSPAN8, TTC3, TUBA1A, TUBA1B, TUBA1C, TUBB, TUBB2B, TUBB4B, TYMP, TYMS, UBC, UBE2B, UBE2C, UBE2E3, UBE2S, UBE2T, UBXN4, UCP2, UNC93B1, UNG, UQCRB, USH1C, USP22, VAMP2, VMA22, VOPP1, VSNL1, WASL, WBP2, WDR83OS, WFDC2, WIPI2, WSB1, XBP1, YIPF3, YPEL3, YPEL5, YWHAE, YWHAQ, ZFAND2A, ZFAND5, ZFHX3, ZFP36, ZFP36L1, ZFP36L2, ZKSCAN1, ZNF24, ZNF428, ZNF655, ZWINT

Column: 12967_2025_6236_MOESM4_ESM.xlsx-Supplementary_Table_S6-Supplementary_Table_S6_The_differentially_expressed_genes_of_spatial_niche_4_are_displayed; 12967_2025_6236_MOESM4_ESM.xlsx-Supplementary_Table_S6-Unnamed_6
Genes (1608): A2M, ABCB8, ABCC3, ABHD17C, ABI3BP, ABO, ACADVL, ACKR1, ACP1, ACP5, ACSL5, ACSS2, ACTA2, ACTB, ACTG1, ACTG2, ACTN1, ACTR1A, ADA2, ADAM19, ADAMTS1, ADAP1, ADGRG1, ADH1C, ADIRF, ADM, AEBP1, AGR2, AGR3, AGTRAP, AHNAK, AHNAK2, AIF1, AIFM3, AIP, AKAP1, AKAP12, AKR1B1, ALB, ALDH16A1, ALDH1A3, ALDOA, ALKBH7, AMACR, AMIGO2, AMN, AMOTL1, ANK2, ANKH, ANO9, ANPEP, ANTXR1, ANTXR2, ANXA1, ANXA5, ANXA6, AOC1, AOC3, AP2A1, AP2M1, APBB1, APIP, APOBEC3C, APOC1, APOC2, APOC4, APOD, APOE, APOL1, APOL3, APP, AQP1, AREG, ARF5, ARGLU1, ARHGAP1, ARHGAP4, ARHGAP45, ARHGAP8, ARHGDIA, ARHGDIB, ARID5A, ARL2, ARL6IP4, ARL6IP5, ARPC1B, ARPC4, ARRB2, ARRDC2, ASAH1, ASCL2, ASL, ASMTL, ASPN, ATF4, ATOX1, ATP10B, ATP1A1, ATP1B1, ATP1B3, ATP2A3, ATP2B4, ATP2C2, ATP5F1B, ATP5F1C, ATP5F1E, ATP5IF1, ATP5MC3, ATP5ME, ATP5MF, ATP5MG, ATP5MJ, ATP5MK, ATP5PB, ATP5PF, ATP5PO, ATP6V0C, ATP6V1F, ATP8B1, AXIN2, AXL, B2M, B3GALT5, B3GNT7, B4GALNT3, BACC1, BACE2, BAG1, BAIAP2L1, BAIAP2L2, BBLN, BCAP31, BCAS1, BCKDK, BCL6, BCL7C, BDH1, BEX3, BGN, BHLHE40, BICDL2, BIK, BIRC3, BLOC1S1, BLVRA, BLVRB, BOC, BOK, BOLA3, BRI3, BRI3BP, BSG, BST2, BTF3, BTG1, BZW2, C11orf96, C12orf57, C12orf75, C1QA, C1QB, C1QBP, C1QC, C1R, C1S, C1orf122, C1orf162, C3, C7, C8orf33, C9orf152, CA1, CA12, CA2, CA4, CACNA1H, CALD1, CALML4, CALR, CAMK2N1, CANT1, CAP1, CAPG, CAPN5, CAPN8, CAPNS1, CAPZB, CAV1, CAVIN1, CAVIN2, CAVIN3, CBX3, CBX6, CCDC107, CCDC47, CCDC69, CCDC80, CCDC88A, CCDC88B, CCL14, CCL17, CCL18, CCL19, CCL20, CCL21, CCL22, CCL28, CCL5, CCN1, CCN2, CCNB1, CCND1, CCND3, CCNI, CCT5, CCT6A, CCT8, CD14, CD151, CD163, CD164, CD177, CD2, CD24, CD248, CD37, CD3D, CD3E, CD4, CD46, CD52, CD53, CD59, CD63, CD68, CD74, CD81, CD9, CD99, CDC42, CDC50B, CDCA7, CDH1, CDH11, CDH17, CDHR1, CDHR5, CDKN2A, CDKN3, CDX1, CDX2, CEACAM1, CEACAM5, CEACAM6, CEACAM7, CEBPD, CEBPG, CEMIP, CERCAM, CERS6, CES1, CES2, CES3, CFD, CFL1, CFL2, CFTR, CHCHD2, CHD3, CHDH, CHGA, CHMP4C, CHPF, CHRDL1, CHRDL2, CIAO2B, CILP, CIRBP, CITED4, CKB, CKS2, CLCA1, CLCN7, CLDN12, CLDN3, CLDN5, CLDN7, CLDN8, CLEC10A, CLEC11A, CLIC1, CLIC4, CLIP3, CLPTM1L, CLRN3, CLTB, CLU, CMAS, CMBL, CMPK1, CMTM3, CMTM4, CNBP, CNN1, CNN2, CNN3, CNPY3, CNTNAP1, COA3, COL14A1, COL15A1, COL16A1, COL18A1, COL1A1, COL1A2, COL3A1, COL4A1, COL4A2, COL5A1, COL5A2, COL6A1, COL6A2, COL6A3, COL8A1, COLGALT1, COPE, COPS9, CORO1A, CORO1B, CORO1C, COTL1, COX16, COX17, COX5A, COX6A1, COX6C, COX7A1, COX7A2, COX7B, COX7C, COX8A, COXFA4, COXFA4L3, CPVL, CPXM2, CRACR2B, CREB3L1, CRIP1, CRIP2, CRIPTO, CRISPLD2, CRTAP, CRYAB, CSF1R, CSPG4, CSRP1, CST1, CST3, CST4, CSTB, CTBP2, CTHRC1, CTNND1, CTSB, CTSC, CTSD, CTSF, CTSH, CTSK, CTSL, CTSZ, CUEDC2, CXADR, CXCL1, CXCL12, CXCL14, CXCL16, CXCL2, CXCL3, CXCL9, CXCR4, CYB561, CYB5R3, CYBA, CYBB, CYBC1, CYBRD1, CYCS, CYP27A1, CYP3A5, CYSTM1, DACT3, DBI, DBNL, DCAF13, DCHS1, DCN, DCTPP1, DDAH1, DDAH2, DDR2, DEGS1, DEPP1, DES, DHX15, DMAC1, DMBT1, DMKN, DMPK, DNAJB1, DNPH1, DOK2, DPEP1, DPM3, DPP7, DPT, DPYSL2, DPYSL3, DRAP1, DSC2, DSG2, DSP, DSTN, DUOX2, DUOXA2, DUSP1, DUT, E2F5, EBPL, ECM1, ECT2, EDF1, EEF1B2, EEF1G, EEF2, EFEMP1, EFEMP2, EFHD2, EFNA1, EFNA3, EGFL7, EGLN2, EGR1, EHBP1L1, EHD2, EID1, EIF1AX, EIF2S2, EIF3E, EIF3G, EIF3H, EIF3I, EIF3M, EIF4A1, EIF4A2, EIF4G2, EIF5A, EIF6, ELF3, ELN, ELOB, EMILIN1, EMP3, ENG, ENTPD5, ENTPD6, ENTPD8, ENY2, EPB41L4B, EPCAM, EPHB2, EPHB3, EPS8L2, EPS8L3, ERBB3, ERN2, ERO1A, ESRP1, ETFB, ETS1, ETS2, EVA1B, EVL, F13A1, F2RL1, FABP1, FABP5, FADS2, FAM120A, FAM162A, FAM20C, FAM234A, FAM3D, FAM89B, FAU, FBL, FBLN1, FBN1, FBXO2, FBXO32, FBXW5, FCER1G, FCGBP, FCGR3A, FCGRT, FCN1, FERMT1, FERMT2, FERMT3, FES, FFAR4, FGFR1, FGFR3, FGFR4, FGL2, FHDC1, FHL1, FHL3, FIBCD1, FILIP1L, FIS1, FKBP5, FKBP8, FLII, FLNA, FLNB, FLNC, FLOT1, FLOT2, FMOD, FN1, FNBP1, FNDC1, FOLR2, FOS, FOSB, FOXA2, FOXA3, FOXF1, FRYL, FSTL1, FSTL3, FTL, FUOM, FUT3, FXYD1, FXYD3, FXYD5, FXYD6, FYB1, GAA, GABARAP, GADD45B, GADD45GIP1, GALNT12, GALNT3, GALNT4, GAS7, GASK1B, GATA6, GBP2, GCNT3, GDF15, GEM, GET3, GFPT1, GGCT, GGH, GGT5, GGT6, GIMAP4, GIMAP5, GLIPR1, GLIPR2, GLRX, GLUL, GM2A, GMDS, GMFG, GNAI2, GNB2, GNB4, GNE, GNG5, GNL3, GNPNAT1, GOLIM4, GOLM1, GPA33, GPC1, GPNMB, GPR15LG, GPR160, GPR35, GPRC5A, GPSM3, GPT, GPX2, GPX3, GPX4, GREM1, GRINA, GRN, GSDMB, GSDMD, GSN, GSTK1, GSTO1, GSTP1, GUCA2A, GUCY1A1, GUCY1B1, GUK1, GYPC, GZMB, H1-10, H2AC6, H2AZ1, H2AZ2, H3-3A, HADHA, HAND2, HAPLN3, HCFC1R1, HCLS1, HCST, HDAC1, HEBP2, HEPACAM2, HEPH, HES1, HES4, HES6, HEXA, HEYL, HIC1, HIGD1A, HINT1, HK2, HLA-A, HLA-B, HLA-C, HLA-DMA, HLA-DMB, HLA-DPA1, HLA-DPB1, HLA-DQA1, HLA-DQA2, HLA-DQB1, HLA-DRA, HLA-DRB1, HLA-DRB5, HLA-E, HLA-F, HLX, HMCN2, HMGA1, HMGCR, HMGCS1, HMGCS2, HMGN1, HNRNPA2B1, HNRNPA3, HNRNPAB, HNRNPD, HNRNPF, HNRNPL, HNRNPM, HOMER3, HOPX, HOXA9, HOXB13, HOXB5, HOXB9, HSD11B2, HSD17B11, HSD17B12, HSD3B7, HSP90AB1, HSP90B1, HSPA1A, HSPA1B, HSPA5, HSPA9, HSPB1, HSPB6, HSPB7, HSPB8, HSPD1, HSPE1, HSPG2, HSPH1, HTRA3, HYAL2, ID1, IDI1, IDS, IFI16, IFI27L2, IFI30, IFI35, IFI6, IFITM3, IGF2BP2, IGFBP2, IGFBP4, IGFBP5, IGFBP6, IGFBP7, IGFLR1, IHH, IL10RA, IL16, IL1R1, IL32, IL6ST, IL7R, ILK, INAFM1, IQANK1, IRAG1, IRF2BP2, ISG15, ISLR, ITGA1, ITGA5, ITGA6, ITGA7, ITGAL, ITGAV, ITGB1, ITGB2, ITIH5, ITLN1, ITM2B, ITM2C, ITPR3, IVNS1ABP, JAK3, JAM3, JAML, JCHAIN, JMJD8, JOSD2, JPH2, JPT1, JTB, JUNB, JUND, KANK2, KCNMA1, KCNMB1, KCNN4, KCTD12, KDELR2, KHK, KIAA0930, KIAA1671, KIAA1755, KIF9, KIFC2, KLF2, KLF4, KLF5, KLF6, KLF9, KLHDC8B, KLHL5, KLK1, KLK10, KLK6, KPNA2, KRT18, KRT19, KRT8, LAIR1, LAMA4, LAMA5, LAMB2, LAPTM4B, LAPTM5, LBH, LCN2, LCP1, LCP2, LDHA, LDHB, LEFTY1, LFNG, LGALS1, LGALS2, LGALS3, LGALS3BP, LGALS4, LGI4, LGMN, LGR5, LILRB4, LIMD2, LIMK2, LIMS2, LIPA, LIPH, LLGL2, LMNA, LMOD1, LOXL1, LPP, LRATD1, LRATD2, LRP1, LRP4, LRPPRC, LRRC19, LRRC26, LRRC32, LRRC59, LRRC75A, LSM3, LSM5, LSP1, LST1, LTB, LTBP1, LTBP3, LTBP4, LUM, LY6E, LY6G6D, LYPD8, LYZ, MACF1, MAF, MAF1, MAFB, MAGED2, MAL2, MALL, MAN2B1, MAOA, MAP1B, MAP2K6, MAP4, MAP7D1, MAPK13, MAPKAPK2, MARCKS, MARCKSL1, MBOAT7, MCAM, MCL1, MCM3, MCRIP1, MDK, MED15, MEIS1, MELTF, MEP1A, MET, METRN, MFAP4, MFGE8, MFSD12, MGAT1, MGAT4B, MGMT, MGP, MGST1, MICOS10, MIDN, MLPH, MMP14, MMP2, MMP9, MOB2, MPC2, MPEG1, MPST, MRC1, MRC2, MRGPRF, MRPL13, MRPL15, MRPL16, MRPL23, MRPL3, MRPL36, MRPS17, MRPS35, MS4A12, MS4A4A, MS4A6A, MS4A7, MSLN, MSMO1, MSN, MSRB3, MST1R, MT-ATP6, MT-CO1, MT-CO2, MT-CO3, MT-CYB, MT-ND1, MT-ND2, MT-ND3, MT-ND4, MT-ND5, MT1G, MT2A, MTDH, MUC1, MUC12, MUC13, MUC17, MUC2, MUC20, MUC3A, MUC4, MUC5B, MVP, MXRA5, MXRA7, MXRA8, MYADM, MYB, MYBL2, MYC, MYH11, MYL6, MYL9, MYLK, MYO10, MYO1C, MYO1D, MYO1F, MYO5B, MYO7B, MYO9B, MZT2B, NAA10, NAA38, NAGK, NANS, NAP1L1, NBL1, NCBP2, NCBP2AS2, NCF1, NCKAP1L, NCOR2, NCS1, NDFIP2, NDRG1, NDUFA1, NDUFA10, NDUFA11, NDUFA13, NDUFA6, NDUFAB1, NDUFAF8, NDUFB11, NDUFB3, NDUFB6, NDUFB7, NDUFB9, NDUFC2, NDUFS8, NELFCD, NENF, NET1, NEXN, NFIC, NFIX, NFKB2, NFKBIZ, NGFR, NIBAN1, NID1, NINJ1, NKG7, NME1, NME2, NME3, NNMT, NOLC1, NOP10, NOP53, NOP56, NOTCH2, NOTCH3, NOX1, NOXO1, NPC2, NPDC1, NPM1, NR4A1, NRARP, NRBP1, NRP1, NRP2, NT5DC3, NUCB1, NUCLEOLIN, NUDT4, NXN, NXPE1, NXPE4, OAZ1, OAZ2, OCIAD2, OCLN, ODC1, OGFR, OGFRL1, OGT, OLFML2B, OLFML3, OTULINL, P3H1, P3H3, PABPC1, PADI2, PAICS, PALLD, PALM, PAPSS2, PAQR8, PARM1, PARVA, PBX1, PBXIP1, PCBD1, PCK1, PCLAF, PCNA, PCOLCE, PCP4, PDCD4, PDCD5, PDCD6, PDE5A, PDGFRB, PDHA1, PDIA3, PDK4, PDLIM1, PDLIM2, PDLIM3, PDLIM4, PDLIM7, PDXDC1, PDZK1IP1, PEA15, PECAM1, PER1, PERP, PFDN5, PFN1, PGK1, PGLS, PGM5, PHC2, PHLDA3, PHLDB2, PHPT1, PI3, PIEZO1, PIGR, PIGZ, PIM3, PIN1, PKM, PKN1, PKP3, PLA2G10, PLA2G2A, PLAAT4, PLAC8, PLAC9, PLCB4, PLD3, PLEC, PLEKHA4, PLEKHJ1, PLEKHM2, PLEKHO1, PLEKHO2, PLIN4, PLN, PLOD1, PLPP2, PLS1, PLSCR3, PLTP, PLXDC2, PLXNB1, PLXND1, PMP22, PMVK, PNCK, PNPLA6, PNRC1, POF1B, POLD4, POLR1D, POLR2H, POLR2K, POMP, POPDC2, POR, POSTN, PPA1, PPDPF, PPIA, PPIB, PPIF, PPP1R12A, PPP1R12B, PPP1R14A, PPP1R14D, PPP1R16A, PPP1R18, PPP1R1B, PRAC1, PRAP1, PRDX4, PRELP, PREP, PRNP, PROM1, PRPF8, PRR15, PRR15L, PRSS8, PRUNE2, PSAP, PSAT1, PSD, PSMA7, PSMB10, PSMB6, PSMB8, PSMB9, PSMC3, PSME1, PSMG1, PTBP1, PTDSS1, PTGDS, PTGES3, PTGIS, PTGS1, PTK6, PTMS, PTPA, PTPRC, PTPRD, PTPRF, PTPRO, PTTG1, PXMP2, PYCARD, PYGB, PYY, QKI, RAB11A, RAB13, RAB31, RAB34, RAB5IF, RABAC1, RAC2, RAD21, RAMP1, RAMP2, RAMP3, RAN, RANBP1, RAP1A, RAPGEFL1, RARRES2, RASEF, RASGRP2, RASSF4, RASSF7, RBIS, RBM39, RBM42, RBM47, RBMS1, RBP1, RBPMS, RCN1, REG1A, REG3A, REG4, RGMA, RGMB, RGS1, RGS10, RGS2, RGS5, RHBDD2, RHOB, RHOC, RHOF, RHOG, RHOQ, RIDA, RIN3, RIPOR1, RNASE1, RNASE4, RNASE6, RNASEH2C, RNASEK, RNF114, RNF167, RNF186, RNF43, RNH1, RNPEPL1, RPL10, RPL12, RPL13, RPL13A, RPL14, RPL18, RPL18A, RPL21, RPL22, RPL22L1, RPL24, RPL28, RPL30, RPL31, RPL32, RPL34, RPL35, RPL35A, RPL36, RPL36A, RPL37, RPL37A, RPL39, RPL4, RPL41, RPL7, RPL9, RPLP1, RPN1, RPN2, RPS10, RPS11, RPS13, RPS14, RPS15, RPS19, RPS21, RPS23, RPS24, RPS27, RPS27A, RPS27L, RPS29, RPS3, RPS3A, RPS4Y1, RPS5, RPS6, RPS7, RPS8, RPS9, RRAS, RRBP1, RRM2, RTL8C, RUBCNL, S100A10, S100A11, S100A13, S100A4, S100P, S1PR3, SAMD11, SAMHD1, SAPCD2, SAT1, SATB2, SCAND1, SCARA3, SCD, SCN7A, SCNN1A, SCPEP1, SDC1, SDC2, SDC3, SDCBP2, SEC61B, SEC61G, SELENBP1, SELENOM, SELENON, SELENOP, SELENOW, SELPLG, SEM1, SEMA4G, SEPTIN9, SERF2, SERINC1, SERP1, SERPINA3, SERPINB6, SERPINE1, SERPINE2, SERPINF1, SERPING1, SERPINH1, SF3B5, SF3B6, SFPQ, SFRP2, SFRP4, SFXN3, SGCA, SH3BGRL, SH3BGRL2, SH3BGRL3, SH3YL1, SHROOM3, SIAE, SIPA1, SIRAL2, SIRT2, SLA, SLAMF8, SLC11A2, SLC12A2, SLC15A3, SLC17A9, SLC22A17, SLC25A11, SLC25A5, SLC25A6, SLC26A2, SLC26A3, SLC26A6, SLC2A4, SLC35A3, SLC38A5, SLC39A8, SLC44A1, SLC44A3, SLC44A4, SLC5A1, SLC8A1, SLCO2B1, SLCO4A1, SLIRP, SLIT3, SLMAP, SLPI, SMAGP, SMAP2, SMIM26, SMTN, SNCG, SNORC, SNRPB, SNRPB2, SNRPC, SNRPE, SNRPF, SNRPG, SNU13, SNX17, SNX3, SOD3, SORBS1, SORD, SOX9, SPAG1, SPARC, SPARCL1, SPCS1, SPEG, SPHK1, SPI1, SPINK1, SPINK4, SPINT1, SPINT2, SPOCK2, SPON2, SPP1, SQLE, SQOR, SRGN, SRI, SRPX, SRSF2, SRSF3, SRSF7, SSC5D, SSNA1, SSR3, SSR4, ST14, ST6GALNAC1, ST6GALNAC6, STAB1, STAP2, STARD10, STAT1, STOM, STRAP, STT3B, STX3, SUB1, SUCLG1, SULF1, SULT1B1, SUMF2, SVIL, SYNGR2, SYNM, SYNPO, SYNPO2, SZRD1, TACC1, TACR2, TAF1D, TAGLN, TAGLN2, TAPBP, TBC1D10C, TCF4, TCIRG1, TCN2, TCP1, TDP2, TENT5B, TFCP2L1, TFF1, TFF3, TFRC, TGFB1, TGFB1I1, TGFB3, TGFBI, TGM2, THBS1, THBS2, THBS4, THOC7, THY1, TIMM13, TIMP1, TIMP2, TIMP3, TJP2, TLE5, TLN1, TM9SF2, TM9SF3, TMA7, TMC4, TMED2, TMEM106C, TMEM141, TMEM160, TMEM176A, TMEM176B, TMEM205, TMEM238, TMEM256, TMEM258, TMEM33, TMEM45B, TMEM47, TMEM54, TMEM59, TMEM97, TMPRSS2, TMPRSS4, TMSB4X, TMX2, TNC, TNFRSF12A, TNFRSF1A, TNFRSF4, TNFRSF6B, TNFSF12, TNS1, TNS2, TNXB, TOB1, TOMM20, TOMM22, TOMM5, TOMM6, TOP2A, TP53, TPD52, TPM1, TPM2, TPM4, TPP1, TPSAB1, TPSB2, TRABD2A, TRAPPC5, TREM2, TRIB3, TRIM2, TRIM31, TRIM54, TRIR, TRMT112, TRPM4, TRPV2, TSC22D3, TSPAN1, TSPAN13, TSPAN3, TSPAN4, TSPAN6, TSPAN8, TST, TUBA1A, TUBA1B, TUBA1C, TUBB, TUBB2A, TUBB3, TUBB6, TWF2, TXN, TXNDC17, TXNDC5, TXNIP, TYMP, TYROBP, UBA1, UBB, UBC, UBE2C, UBL5, UBXN1, UBXN6, UCP2, UGP2, UPP1, UQCR10, UQCRB, UQCRC2, UQCRFS1, UQCRH, UQCRQ, UROD, VAMP5, VASH1, VAT1, VCAN, VCL, VDAC1, VDAC2, VEGFA, VEGFB, VIL1, VIM, VIPR1, VKORC1, VSIG2, VSIG4, VSIR, VSNL1, VWA1, VWF, WARS1, WDR81, WFDC2, WIPF1, WNK2, WNK4, WWTR1, XBP1, YWHAB, YWHAZ, ZBTB16, ZC3H12A, ZCCHC24, ZDHHC3, ZEB1, ZEB2, ZFP36, ZFP36L1, ZFP36L2, ZG16, ZG16B, ZNF358, ZNF703, ZNF706, ZNHIT1, ZYX
